Paper: PMC12370510
Gene lists read by software from the paper's tables and supplementary files (Rummagene). Names were converted to human gene symbols, whatever the organism studied; row order is not kept.

Column: Table_1.docx-3-Gene_Symbol
Genes (97): ANG GDF15 CCL13 FAS IL15 TNFRSF11B TP53 TNFRSF1B CXCL11 CCL3 PLAU TIMP2 MKI67 FGF7 CCL8 CD36 STX4 CDKN1A CCL1 ARMCX3 CCL25 HGF NOTCH3 NHERF1 CXCL3 EFNB1 IL1B ABL1 MIF IGFBP2 CD274 BCL2 CDKN2A PTPRJ SERPINB2 CSF2 IGFBP6 PIGF NOTCH1 IL6 NGF MMP10 EGFR CXCL12 NRG1 FGF2 PDCD1LG2 IL13 DPP4 TIMP1 VAMP3 TNFRSF10C PIK3CD ICAM3 CSF3 CCL11 EGF PLAT IL1A BCL2L1 MICA TGFB1 MMP14 CXCL5 ULBP2 CXCL1 CCL20 SERPINE1 IL7 CXCL8 CCL16 MMP3 EREG IL6ST MMP1 AREG PLAUR LAT2 MMP13 TNFRSF1A TNFRSF10D IGFBP3 ICAM1 IGFBP7 BCL2L2 CTSB IFNG MMP12 VEGFA KITLG EFNB3 CCL26 IGFBP4 CXCL13 CXCL2 IL11 RB1
